Paper: PMC10730470
Source: Rummagene, which extracts columns of genes from supplementary tables. Genes are given as human symbols even where the study used another organism, and not in the table's order.

Column: CRJ-17-1233-s003.xlsx-Table_S2_212_transcription_fac-Table_S2_212_transcription_factors_that_were_highly_expressed_in_LUAD_samples
Caption: a total of 212 transcription factors that were differentially expressed in LUAD samples (Table **S2**)  Table S2. 212 transcription factors that were highly expressed in LUAD samples  Click here for additional data file
Genes (212): LHX2, FOXF1, ZIC1, SALL4, KLF13, TTF2, HES6, SIX1, PLAGL1, FOXE1, KLF15, CDX2, RUVBL1, PER1, NR0B1, ONECUT1, MYCN, PAX5, RUNX1T1, HOXC13, RUNX2, POU4F1, BRIP1, KLF4, SHOX2, MTA3, BRCA2, FOXA1, SOX4, TWIST2, NR4A3, FOS, RAD51, GCM1, NFIX, CEBPA, GRHL1, MYBL2, ELF3, JUND, SATB2, UHRF1, KLF9, HOXC8, ILF2, CDX1, SEC14L2, HMGB2, HMGN1, FOXM1, EHMT2, NFYA, MCM2, CBX7, E2F1, ID4, HOXC6, ID1, FOXA3, HOXD13, NR2F6, ERG, HLTF, SOX11, HNF4G, HDAC1, GATA2, GATA5, MAL, LMX1B, RBL1, PARP1, HLX, MSC, BRCA1, HOXC9, ONECUT2, HOXA10, BARD1, HOXB13, TRIB3, ATF3, PITX1, NHLH2, APEX1, NR3C2, IRF9, LMO2, FOXD3, FOXG1, FHL2, HOXA1, HIF3A, HMGA1, CBFA2T3, TAL1, TFAP4, EGR2, HMGA2, GSC, AIRE, PAX6, TFAP2A, MEF2B, CBX8, ZNF239, ZFP36, TLX1, OTX1, TWIST1, BMAL2, TAF4, AR, E2F3, NR5A1, LEF1, FLI1, GFI1B, CREB3L4, EGR1, PPARGC1A, PREB, POU2AF1, SPDEF, FOXA2, EGR3, HDGF, SOX17, PTTG1, HSF4, HLF, SPI1, FOXH1, L3MBTL1, ETV1, FOXL2, ZEB2, HOXA11, GBX2, PITX2, DACH1, ISL1, DLX4, ZNF423, IRF7, E2F7, ZNF217, JDP2, TBX5, ZNF300, HOXB7, MYOCD, THRB, DNMT3A, TBL1X, FOXF2, SOX5, ZIC2, ETV4, ENO1, BARX2, PGR, ZEB1, APBB1, LHX4, TBX3, PPARG, E2F2, HOXA4, HOXA5, E2F8, ZBTB16, TBX2, SOX2, GATA6, HOXC11, BTG2, DLX3, MEN1, SALL3, SCD5, EPAS1, EVX1, FOSB, LCOR, KLF2, TCF3, HOXC10, SPIB, HNF1A, FOXP3, EZH2, TFAP2C, RFX2, NR0B2, EGF, BATF, E2F5, PDX1, NPAS2, ANKRD1, DLX5, PIAS3, MITF, POU3F2, MYBL1, CRABP2, GATA1, KLF6, NELFCD, TCF19, NR4A1
